Paper: PMC3414503 (part 2 of 2)
Source: Rummagene, which extracts columns of genes from supplementary tables. Genes are given as human symbols even where the study used another organism, and not in the table's order.

Column: pone.0042838.s012.xls-PRC1_Module-PRC1_Module
Caption: **Table S1**  Lists of stem cell gene modules and epigenetic regulator circuits used in these studies (xls file). (XLS)  Click here for additional data file
Genes (366): ADCYAP1, ADGRA2, ADRA1A, ALDH1A2, ALX3, ALX4, APCDD1, ARHGAP6, ARX, ASCL1, ASTN1, ASXL3, ATOH1, ATP7B, BAHCC1, BARX1, BCL2, BHLHE22, BMAL1, BMI1, BMP4, BNC1, BRINP3, BSX, CA12, CACNA1E, CACNA2D3, CACNB4, CALCA, CBLN1, CBX8, CCDC85A, CD1D, CD70, CDH8, CDKN2A, CDKN2B, CDKN2C, CDX2, CERKL, CKLF, CNIH3, CNTFR, COL8A1, COMMD3, CR2, CRH, CRHR1, CSMD1, CSMD3, CYFIP1, CYP24A1, CYP26A1, CYP26B1, DACH1, DBX1, DCC, DGKK, DLC1, DLX1, DLX2, DLX3, DLX4, DLX5, DLX6, DMRT1, DMRT3, DMRTA2, DOCK11, DPF3, DSC3, DUOX2, DUOXA2, DZIP1, EBF2, EBF3, EFEMP1, EGR3, ELAVL2, ELMOD1, EML5, EMX1, EMX2, EN1, EN2, EOMES, EPHA5, EPHB3, ESAM, ESRRG, ESX1, ESYT3, EVX1, EVX2, EYA2, FAM81A, FEV, FEZF1, FEZF2, FFAR4, FGF14, FGF5, FGF9, FILIP1L, FLI1, FLRT2, FLT3, FOXB1, FOXB2, FOXC2, FOXD1, FOXD2, FOXE1, FOXG1, FOXL1, FOXL2, FRMD3, FRMD5, G0S2, GABRA4, GAD1, GAD2, GAS1, GAS6, GATA4, GATA6, GBX2, GDF6, GJA3, GPR27, GREM1, GRK5, GRP, GSC, GSX2, GUCY1A1, HAND1, HAND2, HBM, HELT, HERC5, HEY1, HHEX, HHIP, HLX, HMX2, HOPX, HOXA5, HOXB13, HOXB7, HOXC11, HOXC6, HOXC9, HOXD1, HOXD13, HOXD9, HPSE2, ID2, IGFBP5, IL10RA, IRX1, IRX5, ISL2, ISLR2, ISM1, ITGA8, JAK1, KCNA4, KCNAB1, KCNB2, KCNH5, KCNK10, KCNK13, KIF26B, KLF5, LEF1, LHX2, LHX5, LHX6, LHX8, LHX9, LMX1A, LMX1B, LRFN5, LRP2, LRRC3B, LRRC4C, LRRC8C, LRRTM1, LTK, MAB21L1, MAB21L2, MACROH2A2, MAFB, MAP3K13, MCOLN3, MECOM, MEIS1, MEIS2, MGARP, MITF, MKX, MSC, MSX1, MT1A, MXI1, NCAM1, NEFL, NELL1, NEUROD1, NEUROG2, NEUROG3, NFIA, NFIC, NHLH2, NIN, NKX2-1, NKX2-3, NKX3-2, NKX6-1, NPBWR1, NPNT, NPY5R, NR2E1, NR2F1, NR2F2, NRGN, NRN1, NXPH2, OLIG1, OLIG2, OLIG3, ONECUT1, ONECUT2, OSR1, OSR2, OTP, OTX1, OTX2, PAPPA, PAX1, PAX2, PAX3, PAX5, PAX6, PAX7, PAX8, PDE4DIP, PDE8A, PDGFRA, PDX1, PGR, PHOX2B, PIK3R3, PITX1, PITX2, PKNOX2, PNMA2, POU3F2, POU4F1, POU4F2, POU4F3, PPP1R13B, PRAC1, PRDM12, PRDM13, PRDM8, PROK2, PROX1, PRRX1, PRSS12, PRTG, PSD3, PTCH1, PTF1A, PTGDR, PTGR3, RALYL, RASEF, RASGRF1, RAX, RCSD1, RFX2, RFX4, RGS20, RNF207, ROBO3, RORA, RSPO2, RSRC1, RUNX3, RYR2, SATB2, SHOX2, SIDT1, SIM1, SIX1, SIX2, SIX3, SIX6, SKOR1, SLC10A4, SLC17A6, SLC30A4, SLC32A1, SLC39A8, SLC40A1, SLC4A10, SLC6A20, SLIT2, SLITRK1, SLITRK5, SMIM43, SMYD2, SNTG2, SOAT1, SOX14, SOX17, SP5, SPAG6, SUSD5, SYT9, TAL1, TBR1, TBX15, TBX20, TBX3, TBX4, TCF21, TCHH, TET2, TFAP2A, TFAP2B, TFAP2D, TLX2, TMEFF2, TMEM108, TMEM163, TMEM178A, TMEM38B, TNFRSF11A, TNFSF9, TOX2, TRPC5, TSC22D3, TWIST1, UNC5C, USP3, VAX1, VAX2, VSIG2, VSX2, WNT10A, WNT2B, WNT5A, WNT6, WT1, XKR9, ZEB2, ZFHX3, ZFHX4, ZFYVE27, ZIC1, ZIC2, ZIC4, ZNF503
